Paper: PMC7461880
Source: Rummagene, which extracts columns of genes from supplementary tables. Genes are given as human symbols even where the study used another organism, and not in the table's order.

Column: Table_4.XLSX-diffSig1-Table_S4_Differentially_expressed_genes_DEGs_between_normal_samples_and_ccRCC_samples_based_on_MMD
Caption: (Figures 12A,B). The adjusted P-value and log2FC of each immune-related DEG are detailed in **Supplementary Table S4**  Differentially expressed genes (DEGs) between normal samples and ccRCC samples (based on MMD)  Click here for additional data file
Genes (269): ABAT, ABCA8, ACP3, ACSF2, ACSM2A, ADGRF1, ADH1B, ADH6, AFM, AGMAT, AHNAK2, AIF1L, ALB, ALDH6A1, ALDOB, ANGPT2, ANGPTL3, ANGPTL4, ANK2, APOC1, APOH, AQP2, ARG2, ARMH4, ASS1, ATP6V0A4, ATP6V0D2, ATP6V1B1, ATP6V1G3, AZGP1, BHLHE41, BIRC3, BMPR1B, C3, C7, CA9, CALB1, CALHM6, CAV1, CAV2, CCL20, CDC50B, CDCA2, CHL1, CLCNKB, CLDN8, CLIC5, CLSTN2, CNTN3, COL23A1, COL4A3, COXFA4L2, CP, CRHBP, CTHRC1, CTXN3, CXCR4, CYP17A1, CYP27B1, CYP2J2, CYP4A11, CYP4F2, CYP4F3, CYS1, DACH1, DAO, DCN, DDC, DEFB1, DIO1, DIRAS2, DMRT2, DNAJC12, DNER, DPEP1, DUSP9, EFHD1, EGF, EGLN3, EHF, ENO2, ENPP3, ENPP6, ERBB4, ERP27, ESRP1, ESRRG, FABP1, FABP5, FABP6, FABP7, FAM151A, FAM3B, FBP1, FCAMR, FGF1, FGF9, FMO1, FREM2, FXYD4, FYB2, G6PC1, GAS1, GAS2L3, GATA3, GATM, GGT6, GJC1, GPAT3, GPC3, GPC5, GSTM3, HAO2, HEPACAM2, HILPDA, HK2, HMGCS2, HOGA1, HPD, HPGD, HRG, HS6ST2, HSD11B2, IGFBP3, INHBB, IRX1, IRX2, KCNJ1, KCNJ10, KCNJ15, KCNK3, KISS1R, KL, KNG1, LAMA4, LOX, LOXL2, LRRC19, LUM, MAL, MAL2, MAN1C1, MCOLN3, MIOX, MPP7, MPPED2, MRO, MTTP, MTURN, MUC15, NAT8, NETO2, NNMT, NPHS2, NPNT, NPTX2, NRK, OGDHL, P2RX7, PAH, PAPPA, PCDH9, PCK1, PCLAF, PCP4, PCSK6, PDE1A, PDGFRA, PDK1, PGF, PIGR, PIPOX, PLA2R1, PLCL1, PLCXD3, PLG, PLOD2, PLPPR1, PNMA2, PRLR, PRODH2, PROM2, PRR11, PSAT1, PTGER3, PTH1R, PTHLH, PTPRD, PVALB, RAB25, RALYL, RBP4, RHCG, RNASET2, RNF212B, RRM2, S100A2, SAP30, SCARB1, SCD, SCD5, SCNN1A, SCNN1G, SEMA6D, SERPINA5, SFRP1, SH3GL2, SHISA2, SIM1, SLC12A1, SLC12A3, SLC13A1, SLC13A2, SLC13A3, SLC16A3, SLC16A9, SLC22A12, SLC22A6, SLC22A7, SLC22A8, SLC26A7, SLC27A2, SLC34A1, SLC47A2, SLC4A1, SLC4A9, SLC5A12, SLC60A1, SLC6A3, SLC7A13, SLC7A8, SLIT2, SOST, SOSTDC1, SPAG4, SPTBN2, ST8SIA4, STAP1, SUCNR1, SUSD2, TACSTD2, TCEAL2, TCF21, TFAP2B, TFCP2L1, TGFBI, TMCC1, TMEM174, TMEM178A, TMEM213, TMEM45A, TMEM52B, TMPRSS2, TNFAIP6, TOP2A, TOX3, TRIB3, TSPAN8, TUBB2B, TYRP1, UGT3A1, UMOD, UPP2, VCAN, VEGFA, VWF, WDR72, WT1, XPNPEP2

Column: Table_3.XLSX-string_interactions_tsv_default-Unnamed_1
Caption: Table S2. KEGG analysis results showed that IRGs were significantly enriched in 28 BPs (**Supplementary Table S3**)  KEGG enrichment of hub genes in the co-expression network  Click here for additional data file
Genes (39): ADRM1, APOBEC3G, APOBEC3H, CCL5, CD244, CD3D, CD3E, CD48, CD72, CD74, CD8A, CD8B, CTLA4, CXCL9, CXCR3, CXCR6, FASLG, HCST, HLA-DOB, IFNG, IL12RB1, IL2RB, IL2RG, IREB2, IRF1, ITGAL, LCK, LTA, MAP2K2, NOD2, NPR3, PDCD1, PPP4C, PSMD13, RAC2, RFXANK, SH2D1A, TNFRSF9, XCL1
